Paper: PMC10227427
Source: Rummagene, which extracts columns of genes from supplementary tables. Genes are given as human symbols even where the study used another organism, and not in the table's order.

Column: mmc9.xlsx-Overview-Unnamed_19
Caption: Supplementary Table S8
Genes (5): ACSL1, FBXO43, RPL30, TAL1, UTP18
